Paper: PMC8602705
Source: Rummagene, which extracts columns of genes from supplementary tables. Genes are given as human symbols even where the study used another organism, and not in the table's order.

Column: 41467_2021_26982_MOESM8_ESM.xlsx-1_Cell_cycle_proteins_HUVEC-Unnamed_3
Caption: GO as indicated and subjected to cell cycle analysis applying a triple staining method (**5**)  Supplementary Data 5
Genes (42): YWHAE, TOP3A, XPO1, SMC2, DYNC1H1, MCM3, MCM6, GINS3, YWHAB, TUBB, SUMO1, POLA2, TUBB6, LIG1, NCAPD2, ZWILCH, NUF2, PRIM2, CDKN1A, SET, SPC25, MAD2L1, DHFR, POLD1, GINS4, NCAPG, MCM2, MCM4, MCM7, RPS27A, GINS2, TUBB4B, FEN1, SPC24, TUBB3, TYMS, NUP153, TK1, NDC80, NCAPH, MCM5, CDK1

Column: 41467_2021_26982_MOESM8_ESM.xlsx-2_CM_Sites_table_Tub_porcine-Unnamed_1
Caption: GO as indicated and subjected to cell cycle analysis applying a triple staining method (**5**)  Supplementary Data 5
Genes (8): TUBA1A, TUBAL3, TUBB4B, TUBA1B, TUBA4A, TUBB4A, TUBB, TUBB6

Column: 41467_2021_26982_MOESM4_ESM.xlsx-2_CM_Sites_table_HUVEC-Unnamed_1
Caption: antibody b Absolute quantification of intracellular GO levels in HUVEC after treatment with GO (**1**)  Supplementary Data 1
Genes (168): PFKM, CORO1C, CCT3, ERH, P4HB, USP5, NONO, LACTB, VCP, MYO6, ZZEF1, VPS13C, PYCR1, PPIA, DHX9, UBA2, HNRNPM, LLPH, FARSA, HUWE1, EHD4, PCYT1A, SET, TXN, SRSF3, KIF5B, NHLRC2, RPL18A, FLNC, MYH9, HSPA9, DDX39B, HSPA8, EEF1E1, PTGES3, TXNRD2, HSPD1, STOML2, PFN1, ANPEP, TUBB3, BCAP29, RPL18, CSE1L, VIM, H4C1, RPL28, EIF3C, RTCB, HNRNPL, S100A10, NLN, ACTR2, TMSB10, EEF1G, DEK, GLRX3, CACYBP, NOP16, ATP6V1D, RPS16, S100A11, HDGF, UBR4, FBL, HNRNPK, HADHB, TLN1, RPS7, HDLBP, ARHGAP29, HNRNPH3, ANXA2, HNRNPH1, CALD1, TUBB, RPS4X, RPS27A, USP13, MATR3, HADHA, PML, IMPDH2, YBX1, RPS6, TUBB4B, TUBB6, GSTP1, RAN, ARCN1, WARS1, IGF2BP3, ENO1, YWHAE, ANXA1, HNRNPA3, HNRNPA1, GSTO1, HSPB1, GNAI2, CNKSR3, SETX, CTTN, RPS18, AIMP1, MYL6, ATG7, TIGAR, RPL29, DSTN, UQCRQ, SULT1E1, AHNAK, FLNA, APEH, RPL17, XPO1, DYNC1H1, CCT5, BCAT1, MYH10, ALAD, EIF4A1, EIF4A2, FHL2, SMG5, PCBP2, PMVK, GAPDH, TPM4, ACTN1, UGDH, HTATSF1, KPNB1, ANXA5, AP1B1, PI4KA, TMSB4X, NUP153, YWHAB, EIF4B, CAPZA1, RDX, NPM1, EEF1A1, LMNA, MGST3, TRIM28, HMOX1, SRSF11, CNN2, PEF1, JAK1, STAT1, LIMA1, TUBA1B, NAPA, NES, NACAD, GIMAP7, XRCC5, THOC5, MTHFD2, HSPH1, MRPS10, GNB1, HNRNPU, EIF3B

Column: 41467_2021_26982_MOESM4_ESM.xlsx-3_Overlap_after_alignment-Unnamed_9
Caption: antibody b Absolute quantification of intracellular GO levels in HUVEC after treatment with GO (**1**)  Supplementary Data 1
Genes (82): HNRNPH1, HSPA9, CAPZA1, KIF5B, RAN, CTTN, SET, ACTR2, RPL17, TPM4, TXNRD2, EIF3C, TLN1, PCBP2, USP5, STAT1, PFN1, GAPDH, LIMA1, GLRX3, CORO1C, S100A11, ANXA2, XPO1, HNRNPA3, VCP, TXN, NONO, DSTN, HNRNPL, RDX, HSPA8, CACYBP, P4HB, KPNB1, SRSF3, RPL18A, RPS7, NHLRC2, HUWE1, HDGF, H4C1, UBA2, ENO1, TUBB4B, UBR4, ANXA1, EIF4A1, PPIA, RTCB, TMSB4X, YWHAB, STOML2, EEF1A1, DEK, TUBB, HADHB, HNRNPU, MYL6, DDX39B, VIM, UGDH, NAPA, LMNA, MTHFD2, THOC5, HNRNPM, PTGES3, ERH, PMVK, NPM1, HSPD1, HNRNPK, CNN2, RPS27A, EIF4B, MATR3, EIF3B, RPS6, ANXA5, TUBA1B, YWHAE

Column: 41467_2021_26982_MOESM9_ESM.xlsx-Fig_S6-Unnamed_10
Caption: and HUVEC treated with GO for 8 h or 48 h, respectively. n = **6**  Supplementary Data 6
Genes (8): RANBP9, MID1, MAP4, EML2, MAP1B, PAFAH1B1, STAU1, PEA15
